Gene lists read by software from the paper's tables and supplementary files (Rummagene). Names were converted to human gene symbols, whatever the organism studied; row order is not kept.

Genes (9): PTGS1 MPEG1 PRDX3 CDKN2B PRKCH LMO2 MARCKSL1 ZC2HC1A CLEC10A
Column: 12967_2019_1946_MOESM2_ESM.docx-0-Gene
Caption: In the training cohort (**2**)  Additional file 2: Table S2. The coefficient and regulation of 9-gene signature

Paper: PMC6582497
